Gene lists read by software from the paper's tables and supplementary files (Rummagene). Names were converted to human gene symbols, whatever the organism studied; row order is not kept.

Genes (19): MAPRE1, BTF3L4, UBE2N, STMN1, YWHAB, SRM, PPP1CB, ACTB, GSS, LDHB, DUT, SOD1, TMSB10, UROD, VIM, ITPA, SCAF1, UQCRC1, PSMB5
Column: BMRI2015-864169.pdf-7-Unnamed_1

Paper: PMC4363668
